Gene lists read by software from the paper's tables and supplementary files (Rummagene). Names were converted to human gene symbols, whatever the organism studied; row order is not kept.

Genes (10): LYPD1, LY6G6D, GML, GPIHBP1, LY6K, CD59, PSCA, LY6D, LY6H, LYPD2
Column: 41467_2018_Article_6000.nxml--Gene
Caption: LY6/uPAR family member proteins of similar size and localization to LY6E (Fig. 2a, Table **1**)  LY6/uPAR family protein similarityPSCALY6HLY6DGPIHBP1LYPD2LY6G6DLYPD1CD59GMLLY6K

Paper: PMC6127192
